Source: Rummagene, which extracts columns of genes from supplementary tables. Genes are given as human symbols even where the study used another organism, and not in the table's order.

Genes (41): BRAF, CYP2C8, IDH1, MET, NRAS, CYP2C9, TSC1, XRCC1, HRAS, SMAD4, EGFR, ERCC2, DPYD, CYP2C19, AKT1, NQO1, NOTCH1, CYP2D6, KIT, FGFR2, CDA, ERCC1, CYP19A1, RET, DHFR, MTHFR, ALK, RRM1, ROS1, SMO, KRAS, PDGFRA, FGFR1, CYP3A4, TYMS, ABCB1, GSTP1, ERBB2, PIK3CA, UGT1A1, IDH2
Column: Data_Sheet_2.xlsx-Sheet1_Gene_Panel_Information-Symbol
Caption: for hybridization capture. We used the Genesis 41 gene tumor hotspot mutation customized panel (**Supplementary Sheet 1**)  Click here for additional data file

Paper: PMC7409520
